Paper: PMC9492672 (part 24 of 35)
Gene lists read by software from the paper's tables and supplementary files (Rummagene). Names were converted to human gene symbols, whatever the organism studied; row order is not kept.

Column: 41467_2022_33140_MOESM5_ESM.xlsx-322320_3_data_set_6842449_rh6lh-VAS_PG_m15
Caption: segregation, we identified pathways that are differentially weighted in each microglia subtype using gene module**2**  Supplementary Data 2
Genes (166): ABCA2, AKIRIN2, ALG13, ANGPTL2, ANKIB1, ANLN, APLF, APLP1, ARL14EP, ARMH4, ATAD3A, ATG4C, ATP6V0D1, ATP8A1, BCCIP, BCL3, C1orf35, CA2, CDH7, CEP170, CFAP263, CHMP5, CIRSR, CLDND1, CNTNAP4, COG1, COG3, CRYAB, CUL2, DLG1, DOCK10, EDIL3, ELAPOR2, ENPP2, ENPP4, EPB41L3, ERBIN, EXOC8, FAM222A, FAM91A1, FBXW5, FGD1, FIS1, FOLH1, FOXN2, GOLGA4, GOLGA7, GPM6B, GPNMB, GPR37, GTF3C3, HDAC5, HECTD2, HNRNPLL, HNRNPU, HSD17B14, HTRA1, IKZF4, IL1RAP, ING3, ING5, INTS14, ITGA4, KIF13B, KLHL4, KY, LAMP2, LAP3, LITAF, MAG, MAL, MAP7, MCCC1, MCFD2, MFN1, MFSD11, MOG, MORC2, MRGBP, MSANTD3-TMEFF1, MYOM3, NEUROD2, NKX6-2, NPC1, NPDC1, NUB1, OVOL1, PABPC4L, PACRGL, PAXIP1, PCDH9, PDE1C, PDE4B, PEX5L, PHACTR3, PIP4K2A, PLEKHB1, PLP1, PPM1B, PPP1R14A, PPTC7, PTPRD, QDPR, RACK1, RAD54L2, RDX, RERG, RFC3, RIMS1, RNF180, RNPS1, RRAGD, RREB1, RYBP, SCRN2, SECISBP2L, SETD2, SH3GL3, SHTN1, SIDT2, SLC24A2, SLC30A7, SLC39A3, SLC44A1, SLC45A3, SLC7A8, SNF8, SORT1, SPART, SPCS3, SPMIP4, SPOCK3, SPP1, SRI, SSPN, ST18, SYCE1L, TARDBP, TF, TGFA, TMEM117, TMEM132B, TMEM144, TMEM63B, TMX3, TRIQK, TRUB1, UBE2I, UBQLN4, UBXN1, UGT8, UQCC2, USF2, USP31, USP8, VCPIP1, VIPAS39, WDR45B, ZC3H3, ZDHHC20, ZFAND4, ZGRF1, ZNF195, ZNF37A, ZNF461, ZNF79

Column: 41467_2022_33140_MOESM5_ESM.xlsx-322320_3_data_set_6842449_rh6lh-VAS_PG_m16
Caption: segregation, we identified pathways that are differentially weighted in each microglia subtype using gene module**2**  Supplementary Data 2
Genes (123): ABCC10, AFF2, AGO3, AKAP10, AP5M1, ARHGAP8, ATP11B, B9D2, BCL2L12, BMP3, BMP7, BTAF1, C22orf23, C2CD5, C6orf89, CAPS2, CATSPERG, CBARP, CD276, CEP120, CEP135, CEP57L1, CERS5, COG7, CSNK1D, CTC1, CTPS1, CTSL, DCBLD2, DDX59, DGLUCY, DIS3L2, DNAJC27, EGLN3, ESYT3, EZH1, FAAH2, FAM174A, FKBP11, FKTN, FOXJ1, FSD2, FUS, GAL3ST4, GIPC2, GLRA1, GPT2, GRIK5, GSTO2, HAUS6, HTT, ICA1L, INO80D, INTS3, KHDC3L, KSR2, LARP4, LCA5L, LDLRAP1, MACROH2A1, METTL27, MFSD2B, MID2, MINDY2, MTPAP, NCOA2, NDC1, NKAP, NOL10, PAK4, PAXBP1, PEX11G, PGAM5, PHLDB3, PNPT1, PPP1R3E, PRUNE1, PSMF1, PUSL1, RARS2, RASSF6, RB1, RFC1, RHBDF1, RNF32, RNF8, RNPC3, RPTOR, SELENOF, SGSM1, SIRT3, SLC25A33, SMARCD3, SMPD2, SNW1, SPTLC1, SS18, STPG2, SURF2, SYNRG, SYTL3, SZT2, TBL1X, THAP4, TMCC3, TMED5, TMEM120A, TMEM244, TMEM61, TP53BP1, TRABD2A, TRAF3, UBA5, UBLCP1, UBN1, UFSP2, USP37, WDR5, WHAMM, ZCCHC2, ZFYVE9, ZNF786, ZRANB1

Column: 41467_2022_33140_MOESM5_ESM.xlsx-322320_3_data_set_6842449_rh6lh-NEU_Knn_m1
Caption: segregation, we identified pathways that are differentially weighted in each microglia subtype using gene module**2**  Supplementary Data 2
Genes (1028): AACS, ABCA3, ABCA7, ABCB9, ABCC1, ABHD18, ABLIM2, ABR, ACAD10, ACADSB, ACBD3, ACBD4, ACBD5, ACER2, ACLY, ACO1, ACO2, ACOX1, ACSL6, ACSS2, ACTN1, ACTR5, ADAP1, ADCK1, ADCY6, ADGRL1, ADSL, AFG1L, AFG3L2, AGAP1, AGAP3, AGO2, AGO3, AGO4, AK3, AKAP10, AKAP8, AKAP8L, ALDH3A2, ALDH6A1, ALDH7A1, ALG8, AMBRA1, AMN1, ANAPC16, ANGEL1, ANXA6, AP1B1, AP3D1, AP4S1, APBA3, AREL1, ARFGAP1, ARFGAP3, ARFGEF2, ARHGAP39, ARL10, ARL8A, ARMC1, ARMC10, ARMH3, ARRB1, ARSK, AS3MT, ASCC1, ASCC2, ASH2L, ATCAY, ATF1, ATG10, ATG13, ATG4B, ATG4D, ATG5, ATL3, ATP6V0A1, ATP6V0A2, ATP6V1E1, ATP7A, ATP8B2, ATP9A, ATR, ATXN1, BABAM2, BACE1, BAD, BBOF1, BCAT2, BCL2L13, BCL7A, BCL7B, BDH1, BEND3, BEND6, BFAR, BICRAL, BLTP2, BLTP3A, BMERB1, BMPR2, BORCS5, BPHL, BPTF, BRAP, BRCA1, BRCC3, BRI3BP, BST1, BTBD2, BTBD7, C15orf40, C16orf95, C19orf12, C19orf44, C2orf42, C3orf62, C4orf33, C4orf50, C9orf85, CA5A, CA7, CABCOCO1, CABIN1, CACNA1B, CACNG7, CACNG8, CAPN15, CARM1, CARS2, CASC3, CASTOR2, CBFA2T2, CBL, CCAR1, CCDC14, CCDC142, CCDC175, CCDC186, CCDC61, CCNT1, CD46, CDC27, CDC42BPB, CDK12, CDK13, CDK5RAP1, CDS1, CENPQ, CEP104, CEP162, CEP250, CEP63, CEP85, CFAP20DC, CHAF1A, CHD8, CHEK2, CHERP, CHFR, CIP2A, CIZ1, CKAP5, CLCC1, CLCN6, CLCN7, CLEC16A, CLIP2, CLPX, CMIP, CNNM1, CNNM2, CNOT10, CNOT9, CNTRL, COA8, COG2, COG4, COG7, COLGALT1, COPS3, COPS7B, COQ3, COQ9, CORO1C, COX19, CPSF7, CRCP, CREBBP, CRK, CROCC, CRTC2, CRTC3, CRYZL1, CS, CSE1L, CSRNP2, CSRNP3, CTCF, CTDSP2, CTDSPL2, CTIF, CTU2, CUL4A, DAG1, DAP3, DARS2, DCAF1, DCAF10, DCAF12, DCAF17, DCAF7, DCTN4, DDX50, DDX6, DEAF1, DENND10, DENND5A, DENND5B, DENND6B, DESI1, DFFB, DGKA, DGKZ, DGLUCY, DHTKD1, DHX30, DHX33, DHX57, DIS3L, DLAT, DLGAP5, DMTN, DNAAF10, DNAAF9, DNAJB12, DNAJC11, DNAJC18, DNM1, DOT1L, DPF1, DPP9, DPY30, DRC9, DRG1, DRG2, DSG2, DSTYK, E2F6, ECHDC2, ECI2, EDEM2, EFTUD2, EHMT1, EIF2AK1, EIF2B1, EIF3I, EIF4EBP1, EIF5, ELAPOR1, ELAVL3, ELL, ELMOD1, ELOVL6, EMC1, ENDOD1, ENTPD5, ENTPD6, EP300, EPG5, EPN2, EPS15L1, ERCC8, ERGIC1, ERGIC3, ETFDH, EVI5L, EWSR1, EXOSC10, EYA3, EZH1, EZH2, FAM120C, FAM149B1, FAM168A, FAM171A1, FAM193A, FAM193B, FAM216A, FAM222B, FANCA, FARS2, FASTKD1, FBXL14, FBXL18, FBXL19, FBXL20, FBXO28, FBXO36, FBXO42, FBXO8, FECH, FGF9, FHIP2B, FIRRM, FKBP11, FKBP7, FKBP9, FKTN, FLVCR1, FLYWCH1, FNBP4, FOXK1, FOXK2, FPGS, FRMD8, FUBP3, FXR2, GABPB2, GALNT12, GAN, GANAB, GAPVD1, GARRE1, GART, GATAD2B, GBF1, GCLC, GCN1, GDPD1, GEMIN2, GEMIN5, GGA2, GID4, GLB1, GLE1, GLG1, GLO1, GLT1D1, GLTP, GLYR1, GMEB1, GMEB2, GOLM2, GOLPH3L, GPAT3, GPATCH1, GPBP1L1, GPKOW, GPR137B, GRIK5, GRK4, GSR, GSTCD, GTF2H3, GTF2IRD1, GVQW3, GXYLT1, H2AZ2, HACD1, HAUS1, HAUS8, HCN2, HDAC3, HELB, HEMK2, HENMT1, HGS, HGSNAT, HIRA, HM13, HMGB1, HMGCLL1, HMGXB4, HPS1, HSCB, HSD17B11, HSD17B6, HSDL2, HSPA12A, HTT, IDE, IDH3A, IFNGR2, IFT46, IFT52, IFT81, IFT88, IFTAP, IGHMBP2, IGLON5, IKZF4, IMMP2L, INAVA, INIP, INPP5B, INSR, INTS1, INTS15, INTS3, INTS4, INTS9, INTU, INVS, IP6K1, IP6K2, IPO9, IPPK, ITPKC, JPT2, KATNIP, KCNAB2, KDM2A, KDM2B, KDM3B, KDM4B, KIAA0930, KIAA1671, KIF11, KIF1B, KIF1C, KIF20B, KIF3C, KIF5A, KLHDC1, KLHDC10, KLHL18, KLHL27, KLHL36, KLHL41, KLHL7, KMT5B, KNSTRN, KPNA6, KSR2, KYAT1, L2HGDH, LACTB2, LARP1, LARP1B, LARP4, LASP1, LAT2, LATS1, LEMD2, LETM1, LETM2, LIMK2, LIN52, LIN9, LMAN2L, LMTK3, LRIG2, LRRC40, LRRC4B, LRRC66, LRRFIP1, LRSAM1, LSM14A, LSM4, LSMEM2, LURAP1, LYRM1, LYRM2, LYRM7, MACROD1, MALSU1, MAML1, MAN1B1, MAN2A2, MAP3K10, MAP3K11, MAP3K21, MAP3K3, MAP4K2, MAPK3, MARK2, MARK3, MARK4, MAST3, MAU2, MBD3, MBTD1, MCAT, MCCC1, MCCC2, MCM3AP, MCM8, MCM9, MECR, MED15, MEGF8, METTL16, METTL22, MFAP3L, MFSD11, MGA, MGRN1, MIGA1, MIGA2, MINK1, MMS19, MORN1, MPHOSPH9, MPP2, MRE11, MRM1, MRNIP, MROH1, MRPL4, MRPL48, MRPS18A, MTA1, MTBP, MTCH2, MTF1, MTFR1, MTHFD1, MTO1, MTOR, MTPAP, MVB12A, MYH7B, MYO19, MYO9B, MZF1, N4BP1, NAAA, NCAPD2, NCOR1, NDUFS1, NEK4, NEK9, NEMF, NEMP1, NEURL1, NF2, NFASC, NFATC2IP, NFATC3, NFIC, NFX1, NINL, NIPSNAP1, NLGN2, NLRX1, NMT1, NOVA2, NPHP4, NPLOC4, NPRL3, NSD1, NSUN4, NT5C2, NT5M, NTRK1, NUB1, NUBPL, NUDT3, NUDT6, NUP107, NUP155, NUP160, NUP85, NUP88, NVL, NXPE3, ODF2, ORC3, OSBPL11, OTUD7B, OXNAD1, P2RX4, P2RX7, PAAF1, PACS1, PAFAH1B1, PAK2, PALB2, PAN2, PARN, PARP16, PARP2, PBLD, PBRM1, PCGF6, PCNX3, PCYT1A, PDE6D, PDPK1, PDPR, PDS5A, PDSS2, PEDS1, PEX6, PGAP2, PGD, PHACTR4, PHC3, PHF12, PHF20, PHKA2, PHKB, PHRF1, PHYH, PI4K2A, PI4KA, PI4KB, PIAS4, PIGB, PIGL, PIGN, PIGU, PIK3CD, PIN1, PISD, PITPNA, PITPNM2, PKM, PKN1, PLCD4, PLEKHA6, PLEKHM2, PML, PMS2, PNPLA4, PODN, POGZ, POLE, POLH, POLI, POLR1A, POLR3A, POLR3E, POMT1, POR, POT1, POU2F2, POU6F1, PPA2, PPFIA1, PPFIA3, PPIP5K1, PPL, PPP1R13B, PPP2R2D, PPP6R2, PPTC7, PRKAB2, PRKACA, PRKAR1B, PRKAR2A, PRKCSH, PRMT2, PRPF3, PRPF40B, PRPF6, PRPSAP1, PRPSAP2, PRR12, PRR14L, PRRC2B, PRUNE1, PSKH1, PSMA6, PSMD11, PTCD2, PTGES3, PTPA, PTPN11, PTPN9, PTPRA, PUS10, PUS7, PXMP2, PYGB, PYM1, QNG1, QRICH1, QRSL1, R3HDM4, RAB11FIP3, RAB2B, RAB35, RAB3D, RAB40B, RAB5B, RAB7A, RABEP2, RABL6, RAD21L1, RAD52, RAD54L2, RAD9B, RANBP10, RANBP3, RASSF4, RASSF5, RAVER1, RBM41, RBM5, RBM6, RBMS2, RBSN, RC3H1, RC3H2, RCC1, RCC1L, RECQL5, RELB, RETSAT, RFC5, RFX1, RHBDL3, RHNO1, RILPL1, RILPL2, RINT1, RMND1, RNF10, RNF114, RNF138, RNF157, RNF168, RNF170, RNF216, RNFT2, RPA2, RPAP1, RPAP2, RPF2, RPGRIP1L, RPIA, RPRD2, RPS6KB1, RRM2, RSPRY1, RTBDN, RTN4IP1, RUFY1, RUFY2, SAMHD1, SANBR, SAP130, SAP30BP, SCAMP4, SCARB2, SCLY, SCN8A, SDHC, SEC13, SEC24A, SEMA6C, SEPSECS, SERPINF2, SETD1B, SETDB1, SETDB2, SF3B3, SFI1, SFMBT1, SGSM1, SGSM2, SHANK1, SHANK2, SIMC1, SIRT2, SIRT5, SLC12A9, SLC17A5, SLC23A2, SLC25A16, SLC25A17, SLC25A20, SLC25A21, SLC25A26, SLC25A33, SLC25A44, SLC27A1, SLC27A4, SLC31A2, SLC35E1, SLC35G1, SLC38A6, SLC38A9, SLC44A2, SLC7A6, SLC7A8, SLC9A8, SLTM, SLX4, SMARCA4, SMARCAL1, SMARCC1, SMARCD3, SMIM7, SMURF2, SMYD4, SNAP23, SNAP29, SNTA1, SNUPN, SNX15, SNX24, SNX32, SNX4, SOS2, SPAST, SPG11, SPMIP4, SPNS2, SPOP, SPTBN2, SRBD1, SRCIN1, SS18L1, SSH1, ST3GAL3, ST7L, STARD3, STAU1, STK11IP, STRADA, STT3A, STX12, STX2, STX5, STX8, SUGP1, SUZ12, SVOP, SYNRG, TAB1, TADA2A, TAF12, TAF13, TAF4B, TANGO2, TANGO6, TAOK1, TAOK3, TATDN3, TBC1D13, TBC1D14, TBC1D16, TBC1D2, TBC1D25, TBC1D31, TBCCD1, TBCK, TBK1, TCFL5, TCN2, TCTN2, TDG, TECPR2, TERF2, TET1, TFB1M, THADA, THAP4, THAP6, TIGAR, TK2, TLCD3A, TM7SF3, TMED8, TMEM143, TMEM14C, TMEM192, TMEM222, TMEM231, TMEM268, TMEM38A, TMEM62, TNPO2, TNPO3, TNRC6B, TOM1L2, TONSL, TOP3A, TOPBP1, TPD52L2, TPX2, TRAFD1, TRANK1, TRAP1, TRAPPC6B, TRIM26, TRIM27, TRIM37, TRIM4, TRIP4, TRMT1, TRNAU1AP, TRPC4AP, TSC2, TSG101, TSLIG1, TTC9C, TTI2, TTLL1, TTPAL, TUBD1, TUBGCP5, TULP3, TVP23A, TXLNG, TXNRD2, TYK2, U2AF2, UBAC2, UBAP1, UBAP2, UBE2D2, UBE2D4, UBE2K, UBE2L3, UBE2R2, UBE2Z, UBE3C, UBE4A, UBE4B, UBIAD1, UBN1, UBR1, UBR2, UBXN7, UCMA, UEVLD, UFD1, UIMC1, UNC45A, UNK, UQCC1, USP10, USP4, USP40, USP42, UTP4, VHL, VMP1, VPS13D, VPS35L, VPS51, VPS52, VPS53, WBP1L, WDR19, WDR81, WDTC1, WHAMM, WIPF2, WIPI2, WWOX, WWP2, XPNPEP3, XRCC1, XRN1, XRRA1, YARS1, YEATS2, YJU2, YPEL1, ZBTB25, ZBTB8A, ZC3H12D, ZC3H3, ZC3H4, ZC3H6, ZCCHC14, ZCCHC4, ZCCHC8, ZCRB1, ZDHHC18, ZDHHC5, ZER1, ZFYVE1, ZFYVE9, ZGPAT, ZKSCAN3, ZKSCAN5, ZMAT5, ZMYND8, ZNF140, ZNF143, ZNF157, ZNF16, ZNF227, ZNF25, ZNF251, ZNF266, ZNF274, ZNF282, ZNF341, ZNF346, ZNF347, ZNF383, ZNF398, ZNF41, ZNF418, ZNF426, ZNF44, ZNF444, ZNF45, ZNF496, ZNF500, ZNF516, ZNF597, ZNF605, ZNF609, ZNF625, ZNF652, ZNF689, ZNF7, ZNF713, ZNF74, ZNF786, ZNF79, ZNF791, ZNF823, ZNRF1, ZRSR2, ZSCAN21, ZSCAN25, ZSWIM3, ZSWIM4, ZYG11B, ZZEF1

Column: 41467_2022_33140_MOESM5_ESM.xlsx-322320_3_data_set_6842449_rh6lh-NEU_Knn_m2
Caption: segregation, we identified pathways that are differentially weighted in each microglia subtype using gene module**2**  Supplementary Data 2
Genes (1015): ABCA12, ABCC9, ABHD12B, ABHD2, ABHD6, ABL1, ACAP2, ACSM4, ACTL6A, ADAM23, ADAMTS17, ADCY8, ADCY9, ADCYAP1, ADGRB3, ADGRF4, ADGRL2, ADRB2, ADTRP, AFAP1L1, AFDN, AFF3, AFP, AGBL4, AGL, AGTPBP1, AK5, AKAP13, ALCAM, ALDH3B1, ALKAL2, ALOX15, ALPK1, AMPH, ANAPC4, ANKRD27, ANKRD28, ANKRD31, ANKRD33B, ANKS6, ANO3, ANOS1, ANTXR2, ANXA1, ANXA4, ANXA5, APBA2, APLN, ARHGAP10, ARHGAP12, ARHGAP26, ARHGAP31, ARHGAP32, ARHGAP40, ARHGAP44, ARHGEF19, ARHGEF2, ARHGEF28, ARK2C, ARL15, ARL5C, ARMC3, ARMC9, ARPP21, ARSJ, ASAP2, ASGR2, ASIC2, ASPH, ASTN1, ASTN2, ATG7, ATP2B4, ATP8A1, ATP8A2, B3GALNT2, B3GALT5, B3GAT1, B4GALNT3, BARX2, BBS9, BCL2L1, BICC1, BMAL1, BMP5, BMPER, BMPR1A, BRINP1, BRINP2, BRINP3, BSN, BTC, BTG3, C13orf42, C14orf132, C1QL2, C1QTNF2, C1orf146, C1orf87, C21orf91, C6orf58, C9orf43, CACNA1A, CACNA1C, CACNA1D, CACNA1E, CACNB2, CACNG3, CADM1, CADPS, CADPS2, CALD1, CAMK1D, CAMK2D, CAMTA1, CAPN14, CAPS2, CASP2, CBFA2T3, CBLN2, CCDC102B, CCDC110, CCDC125, CCDC180, CCDC191, CCDC3, CCDC50, CCDC85A, CCNA1, CCNB1IP1, CCNP, CCSER1, CCSER2, CD163L1, CD38, CD40, CDC14A, CDH10, CDH11, CDH18, CDH2, CDH20, CDH22, CDH3, CDH6, CDH8, CDK14, CDK6, CDKL1, CDON, CDYL, CELF2, CELF4, CEMIP2, CERS3, CERS6, CFAP221, CFAP52, CFAP53, CFHR5, CHCHD6, CHP2, CHST8, CHST9, CKLF, CLMP, CMSS1, CMTM8, CMYA5, CNIH3, CNKSR2, CNN3, CNTN3, CNTNAP5, COBL, COBLL1, COL14A1, COL27A1, COL5A1, COQ8B, CPNE4, CPQ, CRACDL, CRIM1, CSMD2, CSNK1G1, CTDSPL, CTNNB1, CTNNBL1, CTNND1, CTNND2, CUX1, CUX2, CXXC4, CYFIP1, CYP2E1, CYP4F2, CYTH3, DAB2IP, DCAF6, DCBLD1, DCC, DCLK1, DCLK2, DCP2, DCX, DDI2, DDR2, DENND1A, DENND2B, DEPTOR, DGKB, DGKG, DGKI, DHRS7C, DIAPH1, DIAPH2, DIP2A, DIPK2A, DLC1, DLG1, DLG2, DLG5, DLGAP1, DLGAP2, DLGAP3, DLGAP4, DMD, DMP1, DNAAF11, DNAJC5G, DNHD1, DNMT3A, DNMT3B, DOCK3, DOCK4, DOCK8, DOCK9, DOK6, DPP10, DPP4, DPY19L1, DPY19L3, DPYD, DRC11, DRP2, DSG3, DTNA, DTX4, DUSP22, DYNC1I1, DYSF, DZIP1L, E2F3, E2F7, ECT2, EDIL3, EDNRA, EEIG2, EEPD1, EFCAB3, EFHD2, EFNA5, EGFLAM, EHBP1, EHD3, ELAVL4, EMB, EML6, EOGT, EPB41L1, EPB41L2, EPB41L4A, EPDR1, EPHA10, EPHA3, EPHA5, EPHA8, EPHB1, EPHB2, EPHX4, ERC2, ERICH3, ESPL1, ESRRG, ETV4, EVL, EXOC1L, EXTL1, EYA4, F11R, FAM13B, FAM13C, FAM184B, FAM20A, FAM78B, FAM81A, FAP, FARP1, FAT1, FBLN7, FBXL2, FBXO27, FCHO2, FEZF2, FFAR4, FGD6, FGF14, FGF18, FGG, FHAD1, FHOD1, FHOD3, FMN1, FMN2, FMNL3, FNBP1L, FNDC3B, FOXO6, FREM3, FRMD4A, FRMD5, FSIP1, FSTL1, FSTL4, FXYD5, GAB1, GAB2, GABBR2, GABRA2, GABRA3, GABRA4, GABRA5, GABRB1, GABRB2, GABRB3, GALNT14, GALNT17, GALNT18, GALNT3, GARNL3, GAS7, GASK1B, GBE1, GBGT1, GCFC2, GCNT4, GDA, GFOD1, GFRA1, GFRA2, GIPC2, GLCCI1, GLIS1, GLRA3, GLS, GMNC, GNG4, GOLGA1, GPA33, GPC6, GPCPD1, GPR158, GPR161, GPSM2, GRAMD1B, GRAMD1C, GREB1, GRIA3, GRIK2, GRIK4, GRIN2B, GRK3, GRM1, GRM3, GRM7, GRM8, GSAP, GSG1L, GSG1L2, GUCY1A1, GUCY1A2, GYG2, GYPC, HACE1, HACL1, HBEGF, HCRTR2, HDAC7, HECW1, HEY2, HGF, HHAT, HIVEP1, HIVEP3, HPGD, HR, HRH2, HS3ST2, HS3ST4, HS6ST1, HS6ST2, HS6ST3, HSD17B7, HTR1B, HTR1F, HTR3B, HTR4, IFIH1, IFT57, IGF1R, IGFBP2, IGSF21, IGSF9B, IKZF2, IL12RB1, IL17D, IL17RA, IL1RAP, IL1RAPL2, IL34, IL6R, INCENP, INPP4B, INTS6L, IPCEF1, IQCF2, IQCJ, IQCJ-SCHIP1, IQGAP1, IQSEC3, ITGA3, ITGB8, ITPR1, ITPR2, JADE1, JADE3, JAKMIP1, JAM3, JARID2, JAZF1, KALRN, KANK2, KAZN, KBTBD12, KCNB1, KCNB2, KCNC2, KCNG3, KCNH1, KCNH5, KCNH7, KCNH8, KCNIP3, KCNJ3, KCNK1, KCNMA1, KCNMB4, KCNN1, KCNN3, KCNQ3, KCNQ5, KCNS1, KCTD16, KDF1, KDM7A, KHDRBS2, KHDRBS3, KIAA1217, KIAA1549, KIAA1549L, KIAA2012, KIF23, KIFAP3, KIRREL3, KL, KLF12, KLF6, KLF7, KLF8, KLHL13, KLHL2, KLHL29, KLHL32, KMT5A, L3MBTL3, LAMA2, LAMA4, LAMB1, LAMC1, LAMC2, LARGE1, LARS2, LDB2, LDB3, LDLRAD3, LDLRAD4, LEP, LGALS3, LHFPL6, LHX2, LIN7A, LMBR1, LMNA, LMO3, LMO7, LNX1, LNX2, LOXL2, LPCAT2, LPP, LRCH2, LRFN2, LRP12, LRP1B, LRP2, LRRC23, LRRC55, LRRC7, LRRK2, LRRTM3, LRRTM4, LTK, MACROD2, MAGI1, MAGI2, MAGI3, MALRD1, MALT1, MAN1A2, MAN2A1, MAOB, MAP2K6, MAP3K5, MARK1, MAST4, MATN2, MATN4, MBOAT2, MCF2L2, MCHR2, MCTP1, MDFIC2, MDGA2, ME1, MED12L, MED27, MEF2A, MEF2C, MEIS3, MEOX2, MET, METTL24, METTL9, MFSD6, MGAT5B, MGLL, MICAL3, MIOX, MKX, MLIP, MLLT3, MMP16, MPDZ, MPPED2, MRTFB, MSANTD2, MSRB3, MTA3, MTCL1, MYH9, MYO1D, MYO1E, MYO5A, MYO5C, NAB1, NALF1, NAV1, NAV2, NAV3, NCALD, NCAM2, NCK2, NCOR2, NDST3, NEBL, NECAB1, NECTIN3, NEDD9, NEGR1, NEK11, NEK6, NELL1, NELL2, NEO1, NETO2, NEURL1B, NEUROD6, NFIA, NFIB, NHSL2, NHSL3, NKAIN2, NLK, NOL4L, NOTCH2, NPAS2, NPFFR2, NPNT, NR2E3, NR3C2, NRCAM, NRG1, NRG2, NRG3, NRGN, NRXN3, NTRK3, NTSR1, NUMB, NUMBL, NXPH3, NXPH4, OLFM2, OLFM3, OLFML2B, OLR1, OPCML, OPN3, OPN4, OPRM1, OSBP2, OSBPL10, OSBPL1A, OSBPL3, OTOA, OTOGL, OTUD7A, OVCH1, OVOL2, OXR1, P3H2, P4HA1, PAM, PAPLN, PAPPA2, PAPSS2, PARM1, PARP8, PBX1, PBXIP1, PCDH10, PCDH17, PCDH7, PCDH9, PCLO, PCSK2, PDE1A, PDE1C, PDE2A, PDE3A, PDE4A, PDE4D, PDGFA, PDGFRL, PDYN, PDZD2, PDZRN3, PDZRN4, PEPD, PFKFB3, PGBD5, PGM2L1, PHACTR1, PHACTR2, PHC2, PHF20L1, PHF8, PID1, PIEZO2, PIK3C2B, PIK3C2G, PIWIL4, PKP1, PLA2G4A, PLCB1, PLCH1, PLCL1, PLCL2, PLEKHA2, PLEKHA5, PLEKHG7, PLEKHH2, PLEKHM3, PLOD2, PLXDC1, PLXNA2, PLXNA4, PLXND1, POPDC1, POU6F2, PPARGC1B, PPEF1, PPFIA2, PPHLN1, PPM1H, PPM1L, PPP1R12A, PPP1R21, PPP1R9A, PPP2R1B, PPP2R2C, PPP2R5A, PPP2R5C, PRAG1, PRDM11, PRDM15, PREP, PREX1, PRICKLE1, PRKAG2, PRKAR2B, PRKCA, PRKCB, PRKCI, PRKD1, PRKG1, PRKN, PRMT8, PRR16, PRRG1, PRSS12, PSD3, PTBP3, PTDSS1, PTEN, PTER, PTGFRN, PTGS1, PTK2B, PTPN12, PTPN14, PTPN4, PTPRB, PTPRF, PTPRG, PTPRK, PTPRQ, PTPRR, PXYLP1, R3HDM1, RAB31, RAB3B, RADIL, RAI14, RALGPS1, RALGPS2, RAMP1, RAMP3, RAP1GAP2, RAPGEF3, RAPGEF4, RAPGEF5, RASAL1, RASAL2, RASGEF1A, RASGEF1B, RASGEF1C, RASGRP1, RASSF6, RBM11, RCAN2, RCAN3, RCSD1, RCVRN, RDH10, REEP3, RFTN1, RGS20, RGS7, RHBDF2, RHOBTB1, RHOJ, RIMBP2, RIMS1, RIMS2, RIMS3, RIPK2, RIT2, RNF125, RNF144A, ROBO2, ROBO3, ROR1, RORA, RORB, ROS1, RPE65, RPS6KC1, RSPO1, RSPO3, RUNX2, RYR2, RYR3, SAMD4A, SATB2, SCAI, SCN3A, SCN5A, SCTR, SDCBP2, SDK2, SEC14L1, SEC14L5, SEC24D, SEMA3A, SEMA3E, SEMA4A, SEMA5B, SEMA6D, SESN3, SESTD1, SETBP1, SEZ6L, SGCD, SGCG, SGCZ, SGIP1, SH3GL2, SH3GLB1, SH3RF1, SHROOM3, SIAE, SIRPA, SIX4, SKAP2, SLC16A10, SLC16A2, SLC20A2, SLC24A2, SLC25A24, SLC2A12, SLC2A9, SLC30A10, SLC30A3, SLC35F1, SLC35F3, SLC38A11, SLC39A8, SLC44A3, SLC44A5, SLC4A7, SLC6A11, SLC6A7, SLC7A2, SLC8A1, SLIT1, SLIT3, SMAD1, SMAD3, SMARCA2, SMCO4, SMIM2, SMPD3, SMURF1, SMYD2, SNTG1, SNX25, SORBS1, SORCS1, SORCS2, SOX5, SPAG17, SPECC1, SPOCK1, SPON1, SSBP2, SSBP3, ST3GAL1, ST6GAL2, ST6GALNAC5, ST7, ST8SIA5, STAC2, STARD9, STAT4, STEAP3, STK17B, STK39, STOM, STOX1, STOX2, STRBP, STUM, STXBP5, STXBP5L, STYK1, SULF2, SUPT3H, SUSD1, SUSD4, SV2B, SVIP, SYN2, SYN3, SYNJ2, SYNPO2, SYPL1, SYT16, SYT6, TACC1, TAFA1, TAFA2, TANC2, TBC1D1, TBC1D8B, TBL1X, TBR1, TBX15, TBX20, TCERG1L, TECTA, TENM2, TENM3, TENM4, TESPA1, TEX2, TEX35, TGFBR1, THEMIS, THSD4, TINAG, TLE1, TLE4, TMC1, TMEFF2, TMEM132B, TMEM132D, TMEM150C, TMEM163, TMEM178B, TMEM181, TMEM244, TMEM64, TMEM65, TMOD3, TMTC1, TNC, TNFAIP6, TNFRSF11B, TNRC6C, TOX, TPST2, TRAM2, TRERF1, TRIM36, TRIM54, TRIM6, TRPV2, TSHZ2, TSHZ3, TSKU, TSPAN15, TSPAN5, TSPAN8, TTC17, TTC39B, TTC39C, TTI1, TTLL11, TUB, UBE2E3, UGGT2, ULK2, UNC45B, UNC5A, UNC5D, URB1, USP43, UTRN, VASH2, VAV2, VAV3, VGLL3, VGLL4, VIPR1, VIPR2, VSTM2L, VSTM4, VWA3B, VWC2L, VXN, WDR59, WFS1, WIPF1, WLS, WNT2, WNT7A, WWC1, XKR6, XYLT1, ZBBX, ZBTB7C, ZDHHC2, ZFP64, ZFR, ZFYVE21, ZFYVE28, ZNF185, ZNF236, ZNF254, ZNF385B, ZNF395, ZNF827, ZNF831

Column: 41467_2022_33140_MOESM5_ESM.xlsx-322320_3_data_set_6842449_rh6lh-NEU_Knn_m3
Caption: segregation, we identified pathways that are differentially weighted in each microglia subtype using gene module**2**  Supplementary Data 2
Genes (872): AAGAB, AARD, ABCF1, ACAD8, ACAD9, ACIN1, ACOT4, ACOX3, ACP2, ADAT2, ADCY7, ADD1, ADD2, ADGRB1, ADGRB2, ADRB1, AGPAT5, AJAP1, AKAP1, AKAP9, ALDH5A1, AMMECR1L, ANAPC7, ANGEL2, ANKFY1, ANKRA2, ANKRD11, ANKRD13B, ANKRD52, ANKRD54, AOC2, AP1S1, AP2S1, AP3M1, APH1A, ARCN1, ARFRP1, ARGLU1, ARHGEF17, ARHGEF25, ARHGEF39, ARID4A, ARMC8, ARMCX1, ARMCX4, ARV1, ARVCF, ATF6B, ATG14, ATG2B, ATP23, B4GALT7, BAG4, BAIAP3, BAP1, BAZ1B, BBS10, BBS7, BCAP31, BECN1, BICD2, BNIP2, BOD1, BRCA2, BRD4, BRMS1L, C10orf143, C1orf216, C1orf50, C5orf15, C6orf89, CACNB1, CAD, CALCOCO2, CAMKV, CAMTA2, CAPN10, CAPZA1, CASKIN1, CBX5, CBY1, CC2D1B, CCAR2, CCDC134, CCDC137, CCDC154, CCDC86, CCNB1, CCNC, CCNT2, CDC23, CDC37, CDK5R1, CDK9, CDS2, CEBPZ, CENPL, CEP170B, CEP19, CEP57L1, CEP72, CFAP90, CHAC2, CHD3, CHIC1, CHID1, CHM, CHRNB2, CIC, CIMAP1C, CISD2, CLCN3, CLK4, CLUH, CMTR1, CNOT12, CNPY3, CNPY4, COA6, COPA, COPB2, COPG1, COPS2, COPS4, COQ2, COQ4, COQ8A, CORO6, COX15, COXFA4, CPAP, CPLX1, CPLX2, CRAMP1, CREB1, CRELD1, CRKL, CRLS1, CRYGA, CSNK1G2, CTBP1, CTPS1, CUEDC1, CWF19L1, CYBC1, CYP2R1, CYSLTR1, CZIB, DARS1, DAZAP1, DBN1, DBNL, DCP1A, DDHD2, DDRGK1, DDX17, DDX46, DDX54, DECR1, DECR2, DEDD2, DGCR8, DGKE, DGKQ, DHRS11, DHX16, DHX32, DIMT1, DIP2C, DLD, DLEU7, DLG4, DMWD, DNAJA2, DNAJB2, DNAJC3, DNAJC8, DNM1L, DNMT1, DOC2A, DONSON, DPF2, DPH3, DRAM2, DRC4, DTWD1, DTX3, DUS4L, DYNC2I1, DYRK2, E2F1, EEF1AKMT1, EEF1AKMT2, EEF1AKMT3, EEFSEC, EGLN2, EID2, EIF2A, EIF3A, EIF3E, EIF4B, EIF4G2, EIF4H, ELAC2, ELK1, ELP1, EMC10, EMC7, ENDOV, EP400, EPN1, ERCC4, ERCC6L, ERGIC2, ERI2, ESF1, EXOC1, EXOG, EXOSC2, EXOSC3, FAM131B, FAM168B, FAM199X, FAM234B, FAM3A, FAM50A, FASTKD2, FASTKD3, FBRS, FBXL5, FBXO22, FBXO4, FBXO7, FBXW4, FGFBP3, FOXRED2, FRRS1L, FUS, G3BP2, GAR1, GATB, GBA2, GBX1, GCC1, GCLM, GFPT1, GGA3, GGCX, GINM1, GLB1L, GM2A, GNE, GNG10, GNL3L, GOLGB1, GORASP1, GPATCH2L, GPN2, GPSM1, GRSF1, GTF3C1, GTF3C2, GTF3C3, GTPBP1, GTPBP2, HARS2, HAUS3, HDAC4, HDLBP, HEATR3, HECTD3, HINFP, HINT3, HIRIP3, HNRNPA2B1, HNRNPA3, HNRNPH3, HNRNPK, HNRNPR, HNRNPU, HPCAL4, HPS5, HS1BP3, HSF2, HUS1, IFITM10, IFNAR1, IGF2R, IKBKG, IKZF5, IMPA1, ING5, INPP5E, INTS12, INTS7, INTS8, IPO8, ISCA2, JAKMIP3, JKAMP, JMJD7, JOSD1, KANSL3, KAT7, KATNBL1, KBTBD8, KCNA4, KCNAB3, KCNJ9, KCNS2, KCNT1, KCTD20, KCTD5, KDM4A, KIAA0408, KLHL11, KMT2B, KPNA1, KRABD3, LACTB, LAMB3, LAMP1, LEO1, LGALS8, LIAS, LIG3, LLGL1, LMNB2, LRIF1, LRP11, LRRC58, LSG1, LSM1, LSM11, LSM2, LTBP3, LYSMD3, LZTFL1, MAGOH, MANEAL, MAP3K12, MAPK11, MAPK13, MAPK8IP1, MAPK8IP2, MAT2A, MBD1, MBD4, MBLAC2, MBTPS2, MCM6, MED20, MED8, MED9, MEN1, METTL13, MFAP1, MFSD1, MGARP, MGAT4B, MIS18A, MISO1, MKRN1, MLH3, MLX, MLXIPL, MMAA, MNS1, MOCS1, MON1B, MPRIP, MRPS18C, MRPS22, MRPS30, MRPS31, MSANTD4, MSH6, MTERF1, MTERF4, MTFMT, MTIF2, MTNAP1, MTRF1, MTSS2, MTX3, MUL1, MYNN, MYO18A, MYT1L, NAA20, NAA40, NAB2, NAGPA, NAPG, NASP, NATD1, NAXD, NDOR1, NDUFA10, NDUFA9, NDUFAF7, NDUFV2, NELFB, NFE2L1, NFRKB, NHERF2, NHLRC1, NIF3L1, NIPA2, NIPSNAP3A, NKIRAS1, NMNAT1, NMRK1, NOC3L, NOL11, NOLC1, NOM1, NONO, NPAT, NPR2, NPTN, NR2C1, NRAS, NRBP1, NRBP2, NRSN1, NSRP1, NSUN2, NUDCD1, NUDCD2, NUDT5, NUDT9, NUFIP2, NUMA1, NUP210, NUP42, NUP50, NXF1, NYNRIN, OAZ2, OBI1, OFD1, OGFOD1, OGFOD3, OSBPL2, OSTM1, OTUD3, OTUD5, PANK3, PANK4, PARS2, PC, PCDH1, PCF11, PCMTD2, PDCD10, PDCD6IP, PDIA4, PDXDC1, PDZD4, PEF1, PEX13, PGBD2, PGK1, PHF10, PHF2, PHF5A, PIF1, PIGO, PIP4K2C, PIP4P1, PITHD1, PITRM1, PLA2G12A, PLEKHA3, PLEKHM1, PLPBP, PLXNB2, PNN, PNPLA3, PODXL2, POGK, POGLUT2, POLG2, POLR1C, POLR3F, POU3F4, PPID, PPIG, PPM1K, PPP1R11, PPP1R15B, PPP5C, PPP6R1, PPWD1, PREB, PRKCZ, PRKDC, PRKRA, PROSER1, PRP4K, PRPF38A, PRRC2C, PRRT1, PRSS53, PSMC1, PSMC2, PSMC3IP, PSMD12, PSMD6, PTCD3, PTPRN2, PTS, PTTG1IP, PUS1, RAB11B, RAB4A, RABGGTB, RAD17, RAD21, RAD51D, RAE1, RAI1, RANBP1, RANBP2, RAP2B, RARA, RARS1, RASL10B, RASSF1, RB1CC1, RBM14, RBM17, RBM23, RBM33, RBX1, RCE1, RDH14, RELT, REPIN1, RETREG3, REXO1, RFC4, RGL2, RGS11, RHOA, RIF1, RIIAD1, RIMOC1, RIOK3, RLIM, RMP64, RNASEH1, RNF112, RNF126, RNF14, RNF166, RNF169, RNF20, RNF215, RNF40, RNF5, RNF8, RNPS1, RPA1, RPAIN, RPGR, RPS3A, RPS6KA4, RPTOR, RPUSD4, RRM1, RRN3, RRP15, RSPH14, RSPH3, RSRP1, RTN4R, RTRAF, RUNDC1, RWDD3, SAFB, SAMD8, SAR1B, SART1, SAXO6, SBNO1, SCRN1, SDE2, SDF4, SDHAF2, SDHAF3, SEC16A, SEC61A1, SELENOF, SELENOT, SERBP1, SERINC3, SETD1A, SETD4, SETX, SF3A1, SFPQ, SFT2D1, SGCB, SGTA, SH3BP5L, SHANK3, SIAH2, SIKE1, SIN3B, SIRAL2, SIRT1, SIRT7, SLC15A4, SLC20A1, SLC25A38, SLC29A2, SLC35B3, SLC35C1, SLC35E3, SLC35F6, SLC38A12, SLC46A3, SLC49A4, SLC4A3, SLC60A2, SLC68A1, SLC7A6OS, SLC9D1, SLF1, SLITRK1, SLITRK5, SLX9, SMC1A, SMG6, SMKR1, SMNDC1, SNAPC3, SNAPC4, SNIP1, SNORC, SNRNP200, SNRPE, SNRPG, SNX14, SNX19, SPATS2, SPIRE1, SPRTN, SPTBN1, SRF, SRRM1, SRRT, SRSF2, SRSF4, SSX2IP, STAMBP, STARD7, STAT1, STK11, STK25, STK35, STMN4, STOML1, STRN4, STX1A, STX1B, STX7, SULT4A1, SUMO1, SUMO2, SUN1, SUPT4H1, SUPT6H, SYCE2, SYNCRIP, SYNGAP1, SZT2, TADA1, TAF1D, TAFA5, TARBP1, TARDBP, TAS1R2, TATDN1, TBC1D10B, TBC1D22A, TBC1D22B, TBC1D9B, TBCD, TBP, TCHP, TCTN1, TEFM, TELO2, TERF1, TFAM, TFB2M, TFDP1, THEM6, THOC1, THRAP3, THUMPD2, TICAM2, TIMM21, TIMM22, TIMM23, TMED5, TMEM106C, TMEM127, TMEM128, TMEM168, TMEM179, TMEM18, TMEM237, TMEM248, TMEM33, TMEM59, TMEM74B, TMEM87B, TMPO, TMX2, TNFSF12, TOLLIP, TOMM40, TOX4, TPM3, TPR, TRAF6, TRIM23, TRIM41, TRIM44, TRIM66, TRIM68, TRIP11, TRIR, TRMO, TRMT44, TRMT61B, TRRAP, TSLIG2, TSLIG3B, TSPAN17, TSPAN3, TSPYL2, TTC33, TTL, TWNK, TXLNA, TXNDC9, TYW2, UBA2, UBE2G2, UBE2J2, UBE2L6, UBE2V2, UBLCP1, UCHL3, UMPS, UPF1, UPF3A, UROS, USB1, USF3, USP15, UTP18, UTP25, UTP6, UVSSA, VAT1, VCF2, VEZT, VPS26B, VPS4B, WASHC5, WDCP, WDR4, WDR6, WDR91, WHR1, WRAP73, WSB1, YIPF2, YIPF6, YWHAE, ZBED11, ZBED6, ZBTB14, ZBTB24, ZBTB4, ZBTB41, ZC2HC1C, ZC3H13, ZC3H7A, ZC3HAV1L, ZC3HC1, ZFP37, ZFP62, ZFP82, ZFP90, ZFYVE19, ZHX2, ZIK1, ZKSCAN8, ZNF106, ZNF112, ZNF124, ZNF154, ZNF160, ZNF180, ZNF182, ZNF197, ZNF226, ZNF234, ZNF24, ZNF250, ZNF256, ZNF268, ZNF273, ZNF304, ZNF318, ZNF324, ZNF333, ZNF337, ZNF35, ZNF354A, ZNF354B, ZNF441, ZNF445, ZNF461, ZNF483, ZNF502, ZNF512, ZNF514, ZNF527, ZNF550, ZNF555, ZNF566, ZNF567, ZNF569, ZNF571, ZNF574, ZNF577, ZNF583, ZNF599, ZNF621, ZNF653, ZNF667, ZNF670, ZNF671, ZNF692, ZNF699, ZNF711, ZNF740, ZNF749, ZNF75D, ZNF766, ZNF768, ZNF77, ZNF784, ZNF814, ZNF862, ZNF891, ZNFX1, ZNHIT6, ZRANB2, ZSCAN12, ZSCAN20, ZSCAN26, ZSCAN4, ZSCAN9
